Paper: PMC9421927
Gene lists read by software from the paper's tables and supplementary files (Rummagene). Names were converted to human gene symbols, whatever the organism studied; row order is not kept.

Column: mmc1.doc-0-Gene
Caption: Multimedia component 1
Genes (11): BSG, MUC1, RAF1, RUVBL1, ZNF24, SPOCK1, CXCR2, MIEN1, CXCL12, GAPDH, IGF2BP2
